Paper: PMC10214146
Gene lists read by software from the paper's tables and supplementary files (Rummagene). Names were converted to human gene symbols, whatever the organism studied; row order is not kept.

Column: pnas.2218308120.sd05.txt--SpliceAI_SYMBOL
Caption: Dataset S05 (TXT)  Click here for additional data file
Genes (8): AUH KRT71 SLC24A4 DDX60L EGR2 SFTPC FECH TNK2

Column: pnas.2218308120.sd02.txt--exon_gene_name
Caption: Dataset S02 (TXT)  Click here for additional data file
Genes (61): FOXN4 FPGS TBL3 TXNDC16 LPAR6 LARGE2 RGS13 RPS2 LMAN1L MCMDC2 TLR1 SETD2 LRRC56 HSPG2 SVEP1 LTK HAUS5 MELTF GBP7 SEC14L6 KATNAL2 PRG3 ATP13A3 PRKCSH PDE2A CHTF18 ODF2L IFRD2 GBP4 TTC31 GDPD2 PLCG1 SLC22A14 ESYT1 RETREG1 STAB1 HELQ PTPN5 TTC39B SLC5A4 KCNQ2 SZT2 PLCB3 EIF5B FARSB HELZ2 FAM3D CCDC181 TEP1 CCDC158 PRPF31 FAAH OR2T6 FAP IFIH1 FAM217A TMPRSS4 PIGG SPTBN5 SPATA1 PYROXD2

Column: pnas.2218308120.sd02.txt--SpliceAI_SYMBOL
Caption: Dataset S02 (TXT)  Click here for additional data file
Genes (58): CHTF18 SETD2 HELQ EIF5B HAUS5 FPGS RETREG1 TXNDC16 GDPD2 HELZ2 SPTBN5 FAAH RGS13 LARGE2 TMPRSS4 ODF2L LPAR6 IFRD2 PIGG MELTF KCNQ2 TTC31 TBL3 STAB1 PYROXD2 ATP13A3 SZT2 SVEP1 TTC39B CCDC158 PDE2A MCMDC2 TEP1 RPS2 FOXN4 LRRC56 HSPG2 PLCB3 FAM3D IFIH1 FAM217A LTK PTPN5 SLC22A14 FAP GBP4 ESYT1 PRPF31 PRKCSH PLCG1 PRG3 FARSB KATNAL2 TLR1 SEC14L6 SLC5A4 LMAN1L GBP7

Column: pnas.2218308120.sd04.txt--exon_gene_name; pnas.2218308120.sd04.txt--SpliceAI_SYMBOL
Caption: Dataset S04 (TXT)  Click here for additional data file
Genes (7): GOLGA3 TMC6 SIGIRR DUSP1 FRZB PDIA2 SLCO1B1

Column: pnas.2218308120.sd03.txt--exon_gene_name
Caption: Dataset S03 (TXT)  Click here for additional data file
Genes (35): OTOF CETP LRRC45 MYO1G NLGN1 PIGG TTC39B STARD9 EXOSC2 SEC31B CD163L1 SLC25A40 MYO7A EPS8L1 LRRC42 GBP6 PYGM PIK3C2A GOLGA3 RBL2 CCDC39 CROT ANO2 SLC39A4 ADGRV1 ADAM7 SLC22A14 NUMB ACSM5 ETNPPL VSIG4 MTMR11 SEPTIN1 SCAF11 KIF20A

Column: pnas.2218308120.sd03.txt--SpliceAI_SYMBOL
Caption: Dataset S03 (TXT)  Click here for additional data file
Genes (34): NLGN1 SCAF11 EPS8L1 TTC39B EXOSC2 ETNPPL MYO7A PIK3C2A CD163L1 PYGM GBP6 KIF20A CETP ADGRV1 OTOF LRRC42 CROT SLC22A14 LRRC45 GOLGA3 CCDC39 STARD9 PIGG RBL2 MTMR11 SLC25A40 NUMB SEPTIN1 SLC39A4 ANO2 VSIG4 ACSM5 ADAM7 MYO1G
